Paper: PMC9255858
Gene lists read by software from the paper's tables and supplementary files (Rummagene). Names were converted to human gene symbols, whatever the organism studied; row order is not kept.

Column: FSB2-36-0-s002.xlsx-TableS5-symbol
Caption: Dataset S1  Click here for additional data file
Genes (425): RPL35, COL11A1, LGALS1, PPM1K, IMPA2, E2F2, TCTA, TULP4, ECHDC3, KLHL31, AARSD1, HAPSTR1, CACNB1, IFT88, PRODH, INSR, KIZ, CKAP5, PAQR4, CASQ2, PHLDA3, GARNL3, TAF8, TBL1Y, CCHCR1, CYREN, PLA1A, RBM3, HINT1, ANLN, SHMT1, HTR7, TMEM140, LRRC7, DRC9, TEAD1, NETO2, STK38, FAM168A, PSEN2, FBXL22, RTN2, KIAA1755, ME3, KLF15, ZC2HC1A, EPDR1, NOLC1, RPL6, LRRC4, BDH1, ZNF44, WDSUB1, TRMT6, N4BP2L1, FZD5, P2RX6, CHCHD3, ELP6, SUSD1, E2F8, SF3A3, HEXIM2, RPS16, HK1, SGSM3, SLC39A11, CRABP2, RPL11, MYO5C, TSPYL1, SLC38A1, TSR2, FHIP1A, LDHA, RNF122, IGF1R, CKS1B, USP25, NIN, SLC9A5, APIP, SPARC, RBMX, NFIB, RPS24, XPO4, BIN2, MAT2B, KCNN3, RPL8, BRD8, PSAP, TSPAN3, DCAF12, SLC16A14, DEPDC1, TDP1, NFATC4, COQ8A, CEP192, PHF8, SCPEP1, MLX, RDH10, LDHB, ALDH1L1, PIF1, NUP210, B4GALT5, FADD, CTSF, ECT2, MCM3, CCDC69, NUDT16, FZD2, IZUMO4, ZNF442, ACSS1, NDUFAF5, GALNT11, SESN2, SH3PXD2A, MYL12A, LRRC2, RGS10, CYP2J2, ADGRA3, RPN1, LANCL2, SYN2, GALNT15, PATZ1, PKM, GLRX, GGA2, CAB39L, PRR32, ADAMTSL2, LEO1, RPP40, DBNDD1, CASQ1, NEURL1, MSS51, TMEM74, UGGT1, DDR1, KCNC1, RRAD, SFRP4, GARIN5A, MCM4, GBA2, CEBPD, CDKN2C, ABCG1, MTHFD1, MRPL21, WDR19, TPM1, CTH, RNF121, ZNF704, ATRNL1, SAR1B, LAMB2, MAGI3, RET, CA11, AASS, PTK2B, H2BC11, NQO1, ZNRF1, BAIAP2L1, LRCH3, NANS, VEGFA, SHISA2, IRS2, DFFA, RASSF3, MTURN, MUSK, RUNX1, PARVG, GRB14, TRAF6, ORC2, ADAMTS16, ERCC6, TRIM32, ZNF385B, ANKRD35, ORC3, SHISA4, TXN, MAP2K4, EIF5A, SLC6A6, NFU1, FKBP7, E2F3, ALDH6A1, ERFE, PRKAG3, KARS1, SSH1, EIF4EBP1, CYB561A3, CHST15, GART, HNRNPF, BARD1, ST3GAL2, PRRX1, TUFT1, OIP5, NCK1, ALDH1A3, PLCB4, ZNF467, TBC1D8, FAM120A, ARHGEF6, HYLS1, CENPV, SH3RF1, OXNAD1, PBXIP1, PSIP1, UBR7, PIGA, SRGAP3, EIF3L, ENTPD5, SUPT16H, NLRC3, SORBS1, NAV2, GSR, KALRN, HOMER1, HACL1, NCAPG, RPS7, GLIPR2, ELP2, OSBPL3, POLR2C, CTXN3, OSBPL9, POLA1, EIF3M, BCAP31, SESN3, COL5A2, PLEK, PGK1, PHKB, TMT1A, PFKM, RPL37, COL15A1, RIPOR2, CES2, ABHD11, MRC2, RBL1, CHKA, PMEPA1, DTX4, UNC45B, SEC61A1, RAB11FIP3, RPL10A, RACGAP1, CCM2, DLG2, ANKZF1, RAB30, SGK1, ANP32A, HMGB2, AURKA, GSTZ1, BNIP3, HJURP, SGPL1, MOB3B, CDK2AP1, GPD1L, COG4, ZIK1, KPNA2, TANC2, PATJ, CADM4, FCHSD2, ATP6V0D1, FBXO42, PPP1R3B, GTF2E1, BPGM, FGD3, GLIS3, NAT10, ZMAT3, DHRS7, NAA40, TNIK, PELO, G0S2, ORC6, INKA2, RPL15, NANOS1, GRB2, MAPRE3, PREP, AARS1, CRACD, LSP1, ANKRD50, NCAPD2, SH3RF3, MAP7D1, GLUL, SFXN2, UBE2T, UBE2S, GPCPD1, CKB, KCNJ16, SPIDR, MCMBP, UBN1, CDKN1B, DUSP10, CTBP2, PTPN3, MAST2, FAM78B, KHDRBS1, CCDC136, TSPAN9, ART5, EXOSC10, WWOX, SETDB2, KMT2A, DDX55, CDCA3, SNX1, PDLIM7, CKAP2, BCL2L11, BTF3, KDM4A, RCOR2, SNX30, SCAF11, TMEM86A, TENT5B, RAB20, TSC1, TMIE, KCNQ4, DPH5, ABRA, CARNS1, BCLAF3, MTLN, ADARB1, DIS3, RPL38, SYNC, ANKS1B, GPAT3, PPM1L, PABPN1, MAP3K4, SOS2, EZH1, RPS6, FCGR3A, PSTPIP2, ABTB3, OSBPL6, CDH2, HBP1, ARRDC4, TTC38, RBM4B, CLIP4, CILP, CLCN4, MYL5, B3GLCT, PAPPA, UBE2E3, SYK, ALDH1L2, RCAN2, CTNNA2, IGFBP3, SLC43A1, RPS4X, ARMCX4, ZNF652, SH3RF2, VMP1, NCK2, GPD1, TENM4, ZNF32, CALM1, RIOX2, STRADB, HEXIM1, SRPK1, ZNF367, DZIP3
